Source: Rummagene, which extracts columns of genes from supplementary tables. Genes are given as human symbols even where the study used another organism, and not in the table's order.

Genes (28): CCT2, ANXA5, ENO1, ARHGDIA, GDA, CRABP1, TPT1, NEFL, YWHAB, DPYSL2, ACTB, CKB, TUBA8, S100A6, ENO2, PEBP1, GFAP, LDHB, TPM4, TUBB4B, S100A4, MDH1, TPM3, INA, TXN, ANXA6, PRDX2, HSPA8
Column: v1.xml-Table_2-Gene_name

Genes (15): NAPB, SERPINA1, ALB, PDIA3, HSP90B1, VIM, HSPD1, PDIA6, NDUFV2, LGALS1, HSPA9, NDUFS1, HSPA5, PDHB, UQCRC1
Column: v1.xml-Table_2-Gene_name_1

Paper: PMC4496258
